Paper: PMC12787584
Gene lists read by software from the paper's tables and supplementary files (Rummagene). Names were converted to human gene symbols, whatever the organism studied; row order is not kept.

Column: sciadv.adz7409_sm.pdf-0-ASCL1
Genes (8): EOMES, EBF1, RUNX1, PAX7, PDX1, SOX2, ESRRB, PAX3

Column: sciadv.adz7409_sm.pdf-9-Unnamed_0
Genes (7): FOXA1, PAX3, OXA1L, ASCL1, SOX2, GATA4, PAX7

Column: sciadv.adz7409_sm.pdf-46-Transcription_factor
Genes (12): PAX7, PAX3, FOXA1, HNF4A, ASCL1, EBF1, EOMES, RUNX1, GATA4, PDX1, ESRRB, SOX2

Column: sciadv.adz7409_sm.pdf-47-Transcription_factor
Genes (9): RUNX1, PAX3, ASCL1, PAX7, EOMES, EBF1, ESRRB, SOX2, PDX1
